Gene lists read by software from the paper's tables and supplementary files (Rummagene). Names were converted to human gene symbols, whatever the organism studied; row order is not kept.

Genes (12): MRTFB, ASIP, SMARCD3, COL5A1, TSHR, ABAT, ROR1, FUT8, OSR2, TSC1, ADRB2, PDPK1
Column: 12864_2017_3525_MOESM1_ESM.xlsx-Table_S8-Unnamed_1

Paper: PMC5312535
